Gene lists read by software from the paper's tables and supplementary files (Rummagene). Names were converted to human gene symbols, whatever the organism studied; row order is not kept.

Genes (1109): POLR2M, VPS37A, SERTAD2, MFGE8, DGKZ, ZNF529, PDE4D, NCS1, MBNL1, ZNF800, FBXO30, NAP1L1, SAMD8, DHX15, ZNF326, IER3, SDCBP, TAX1BP1, CALU, DAAM2, NOP58, REV1, CPEB4, SPTSSA, MTRR, TSPAN5, NDEL1, CAMSAP2, ARPP19, ERRFI1, IDI1, EEF1AKMT2, LIMK1, ENDOD1, PVR, MIB1, SERPINE1, KDM7A, ALKBH2, IGFN1, CEMIP2, ABCC4, DOT1L, LRP2BP, SMN2, ZBTB43, RELL1, FSD1L, CD63, ARHGAP5, TMA16, HES4, CBFB, RCE1, WRAP53, POLR3C, OSBPL8, PCGF5, CLP1, RIF1, MCFD2, STK17B, PPP2R5A, SMPDL3A, LOC102723996, FRAT2, NANP, SLC25A32, TRAFD1, KLF11, RRS1, CRYAB, SECISBP2, CHST15, ELMOD1, DYNLT1, ZNF516, GAB2, MFSD12, PLK3, CRYBG3, GPR4, TP53BP2, RBMXL1, CDK14, HNRNPC, GNPNAT1, CD59, SMTNL2, RGPD2, ATP6V1F, BRIX1, RCC2, RO60, NAA25, FASTKD2, ZFAND5, DUSP14, DIP2B, GNPDA1, MICALL2, ZNF639, SERTAD1, TMEM38B, MORF4L2, FAM241A, RNF19A, CCDC59, DIO2, DIMT1, RAB5A, PPP4R2, ANKRD37, SEC24A, ACVR1, NSMCE3, ARL8B, EIF4A3, NANOS1, EYA3, WIPF3, CDC73, BAZ1A, PIP4P1, NPNT, ANO6, SMG1, DPM2, RAB18, BMP2K, SMNDC1, UGCG, AMD1, CNOT9, LYAR, INPP5F, NIP7, RAPGEF2, RSRC2, ESRRG, NOCT, CHORDC1, ZNF460, SYNCRIP, XBP1, PXDC1, RAB21, CCT6A, TMED5, LATS1, NPR3, SLC16A10, OSGEP, GATAD2A, VMA21, ADRB2, BTG1, WNT9A, GABARAPL1, ZNF551, CSRNP1, RRAS2, SRPK2, IL1R1, NT5DC3, SMURF1, RNF128, RRAD, PAQR9, TBC1D15, KATNA1, ARID5A, SGMS2, PLBD1, TOP1, CCDC149, RRAGC, PPP1R15A, PPP2R2D, CACHD1, CD55, UBQLN1, ZEB1, COA7, FLCN, TMBIM6, RELT, DENND2B, FABP3, MFAP1, STK3, NEDD4L, OSBPL9, HSPA1B, TJP2, VCL, WDR43, POLR1C, DNAJB5, UBXN4, SRFBP1, ACSL4, SDC4, ACBD3, MXD1, MAFK, THOC6, TAF7, YRDC, CCT5, CHD1, SEMA3C, KIAA0232, SLC39A14, ATAD3B, SMC5, PRPS1, WDFY1, CHSY3, RABGEF1, AKIRIN2, SLC4A4, HBP1, RRP15, CHIC2, PLEKHB1, DDX52, CCL2, ELL2, RNF114, ZBTB9, RUBCN, TXLNA, MAT2A, ZNF35, MAK16, PCDH9, KPNA1, CCDC73, ADAM17, ZCCHC10, NCOA5, NAMPT, BEND3, GREM1, FOS, FEM1C, RNF138, MICAL2, GADD45A, ZNF239, METTL1, PPFIA4, BMAL1, RNF103, NOC3L, SATB2, ABRA, DDX39A, NPC1, DDX18, JUNB, BACH1, ACTN3, SP3, CENPP, C8orf33, PRELID1, CCT2, INSIG1, FAM174A, RRN3, ZC3H15, PRODH, STC2, PPP1R9A, SMAD2, GAREM1, PLEKHA3, MAN1A2, HEY1, SCYL2, ESF1, SRPRB, FNIP1, PIP5K1A, ZBTB21, PANK3, INPP4B, ATP6V0A2, NXT1, ST3GAL6, HEATR1, HSPB7, MEX3C, UBA2, ADAMTS9, AMPD3, B4GALT3, PUS1, CLEC2B, AFF4, ALYREF, RCL1, JUND, TGFBR1, ASCC1, GCNT4, ABHD5, MPHOSPH10, SEC61A1, RGPD3, FAM177A1, PACSIN2, ANGPTL2, DHX32, U2AF1, PMM2, MBNL2, ZNF774, UQCC4, PPTC7, ZBTB5, SRSF7, ARMCX3, TP63, LRRC8A, PYCR1, PRMT3, SLC2A12, FBXO45, STRIP2, MKRN2, SNRNP27, GIPC2, RBM12, HIF1A, PAICS, ABCB4, AMMECR1L, LAPTM4B, TEX10, EIF4G2, LIMS1, LIMS3, SGK1, SLC35F5, HUS1, FRMD3, RAB1A, UBE2N, MED1, APEX1, INTS13, BRD2, KIAA1671, EAF1, C11orf24, C2orf69, SMCO4, ZNF207, LYSET, SUSD6, RAPH1, PLEKHO1, WTAP, PINX1, NUDT4B, KPNA2, JARID2, HSPB8, MT2A, BLMH, E2F6, SENP6, BCL3, E2F3, CSGALNACT2, DYNLT3, C1orf21, HSPA1A, SIAH1, TAF5L, TRIM55, PPP2CB, CTR9, MTMR9, RPL7L1, CFL2, RUNX1, NUP205, G3BP1, PLEKHA1, FAM131A, ARHGAP24, OGFOD1, DNTTIP2, STRN3, RHEB, REXO2, OTUD1, CRK, SNX16, JAK1, PNO1, RNF34, UPRT, ANKRD12, UBIAD1, PUM3, TBC1D1, NADK, TUBB4A, LATS2, NR4A3, SELENOI, ANKRD13A, LSG1, IFRD1, NHLRC2, KIF16B, MAFG, NAB2, IFNLR1, BCAP29, IARS1, IVNS1ABP, GTPBP4, RANBP2, SLC7A5, SEC23IP, UBE2Q2, UBE2S, HMOX1, ANKRD1, CD68, STAM, PELI1, TNIK, ACTC1, B9D1, DENND5A, SLC60A2, IL6R, SLC16A1, CHST1, SMAD1, CYLD, PLK2, TNFRSF21, TAF4B, BAG3, VPS26A, CHMP1B, ADNP2, RGPD4, FOXP2, BYSL, RASGEF1B, BMP2, UTP6, CTNNAL1, EIF2AK3, CASK, KIF21A, USP28, TAF1D, FUBP1, MTPAP, SEMA6D, MAPK7, PTPRE, HSPA5, PURB, PTRH2, PLXNA2, TUBB2A, SNIP1, MRTO4, SOX4, SLC20A1, SLC17A5, RNF115, USP47, CHD2, MYOG, API5, GLUL, SDAD1, MYC, IER2, PICALM, TPST2, GEM, TMEM11, AIRIM, LTV1, SMAD7, B4GALT1, NABP1, DIAPH1, H3-3B, ABHD2, HSPA12A, LRP12, SYNJ2, PDK4, AP1S2, BTF3L4, TIGAR, PPM1D, ZDHHC18, NFKBIZ, SRSF3, GABPB1, SQSTM1, ATF3, UBE2D3, PUS7, CDC37L1, NLK, MYF6, PELO, SLC11A2, FEM1B, SYT7, TMEM185B, CEBPZOS, YOD1, PITX1, PRKAA2, CDH4, ZNF146, ATXN1L, SDE2, NDC1, SRSF8, CHTF8, HOGA1, RMC1, RDH13, AAGAB, DDX31, RNF149, DNAJB4, PHLPP2, NME1, NRBF2, DCAF13, EEA1, IER5, ZNF770, NKRF, TRA2B, NMRK2, PRDM2, FAM20B, ZNF518B, CCDC12, RNMT, DDX3Y, CCNY, MAP4K5, PISD, SLC4A7, ARHGAP22, HSPA13, B4GALT5, GYG1, LPIN1, TUBB2B, PAFAH1B1, PTK2, SLMAP, CYSTM1, SAR1A, MARCHF7, THBD, ST3GAL5, DDX47, BCO2, GOLIM4, MAFF, COQ10B, UBE2W, GLRX2, GANC, MAP2K3, DNAJA4, NSUN4, SCML2, FBXO3, CSRNP2, PUS3, DGKD, UTP25, MED6, PKIA, FYRD1, LIX1L, FBXW7, BHLHE40, TNFRSF1A, FAM133B, TOR1AIP2, MAPRE1, ZNF507, LOC102724428, HHATL, AFG2A, PANX1, NR4A1, WDR1, ZNF485, FAM110B, IRS2, BBS5, NFE2L2, ZBTB10, VGLL2, EXOC2, EIF2B1, ZBTB20, PM20D2, CDK4, GPSM2, AP1AR, POLR1F, SRXN1, TCF12, RIOK1, LYPLAL1, RASAL2, NIN, MIDN, THAP12, RGS2, LARP4, PDE12, ZSCAN22, ECD, TASOR2, HNRNPA0, ODC1, RPIA, MTHFD2, BCL9, SEH1L, IL12RB2, ATP13A3, CEBPZ, AP4S1, BLTP3B, NSMAF, ERFE, ZSWIM4, PLEKHF2, USP2, RBM15, ZC3H12A, RAB3GAP1, MED19, ERO1A, CYTH2, LNX2, PPP2CA, G3BP2, MAGI1, GTF2A1, AEBP2, WEE1, TMEM54, HLX, HSPA1L, ZBTB49, DNAJB9, GDAP2, ABHD17B, COG5, STK17A, TNFRSF12A, TBL2, PPP1R15B, ARF4, TMCC1, EMG1, WDR3, TBC1D23, FRMD6, MIEF2, HEYL, SESN2, ANGPT2, SOX9, SVIP, LRRC2, TGFB2, HAUS2, LANCL2, TSNAX, TAF9, EIF3J, ADAMTS1, TDP1, SSB, IER5L, EIF4E, PPRC1, GPR153, GCLM, KDM6B, SMIM12, PKIG, GFOD2, ARRDC4, ADO, NCEH1, TEAD1, ZDHHC9, ZNF614, ELAC1, EIF1AX, HNRNPAB, PAK1IP1, DUSP4, MAP4K3, ZNF622, CCNYL1, DDX21, CISH, NR2C2AP, MAD2L1BP, PPIL4, SPAG9, BNIP2, SYNE1, FBXO34, LRIF1, PGGT1B, RLF, RFLNB, AZIN1, PI4KB, PABIR1, NFIL3, QTMAN, CLCC1, LMBR1, UTP14A, MYO5A, UBR7, UBXN2A, THAP2, ARL5B, ARK2N, SNW1, MED17, PFN2, TBX3, ACOT9, YWHAH, EYA1, UTP15, TRMT5, ZCCHC17, AKR1B15, ZFY, KLHL41, ZCCHC2, CORO1C, MARK1, IDH3A, AGFG1, ZNF281, VMP1, RNF38, PDE7A, KLHL40, EEIG1, KLF5, SNN, USP54, B3GNT5, OSER1, RHOA, SYDE2, CLTC, LRRFIP2, ENAH, ASB5, VAPA, RFTN1, RGPD8, TIMM8A, CRY1, B3GALNT2, GOSR1, ETS2, PPP1R27, PTPDC1, MUSTN1, FHL2, SLC19A2, RGPD5, SHB, HBEGF, PSMD11, PPP3R1, RYBP, TXNRD1, PSMG1, LPGAT1, RARA, ITPRIP, TNPO1, AQP3, APBB2, TMEM233, NAA50, BTG2, HECTD2, LIG4, GDAP1, SPSB1, GEMIN4, TP53, KIAA1217, PLEKHB2, VCPIP1, ZNF830, TUBB3, NAP1L5, EIF5, RAP1GAP2, CENPN, USPL1, NIFK, BLOC1S6, MPDZ, VLDLR, SLCO4A1, MCF2L2, WWC3, ATXN7, SPPL3, CHMP2B, NUS1, SLC25A33, SH2B3, VGLL4, ATF6, PMP22, YWHAQ, CHRDL2, SLC45A4, POP1, CRCP, RCAN1, FBH1, LMCD1, TRIM38, KLF6, HIC2, SHISA2, SMAP1, KDM5C, INTS6, NFYA, SOAT1, EGLN3, ATG14, WDR4, YAF2, RBM15B, USP12, MYL12B, DSEL, SLC31A2, XIRP2, PRKAG2, NPM1, TFPI, DUSP10, GNL3, SMAD3, CELF1, NEDD4, SLC7A1, NCBP2, EGR1, TBC1D8, ZNF674, ZNF513, NAT9, MAPK6, PCNP, UBE2D1, MAPK8, TP53RK, FNIP2, PBDC1, FAM216A, TGIF1, SIPA1L2, DUSP1, SBDS, ARFGAP3, METTL2B, PPARGC1A, MAPRE2, HSP90AA1, USP31, TMEM60, RETREG1, EIF2S1, ZNF143, RICTOR, CLN8, LRRC8B, SOX6, SEPHS2, CSNK1A1, JAK2, WDR12, ZNF706, RGPD1, PIM1, RASSF8, CSRP3, SLC25A5, TIPARP, ZCCHC8, MARS2, AEN, SMN1, GDNF, HK2, TTLL7, FBXO28, PJA2, USP38, PHTF2, GADD45B, TRIM54, PLB1, COLQ, GAR1, KANSL2, IL32, NUFIP2, YTHDF3, GALNT1, LOC102724594, ZDHHC2, C14orf132, SLC38A1, DHX33, CASP3, LZTS1, KRT31, MAP3K8, TOR3A, MYH9, ARID5B, RNF139, PRKG1, GSDME, RALGAPA1, EFR3A, EIF2A, NR3C1, HOMER1, TGS1, TRIM63, SIRT1, IPMK, KBTBD8, ATF1, XPR1, PEG10, HDAC9, ELF1, CNBP, EPS15, ABCE1, ATP11B, C11orf96, MET, NPTX2, XIRP1, KCNC4, SLC22A5, HNRNPH3, TLE3, HSF2, FNDC3B, CPEB2, IFNGR1, TARDBP, PSMD12, NUDT4, ANKIB1, RAB15, SPTY2D1, HSPA8, DUS3L, CCNJ, MARCHF3, CTH, TENT4A, P4HA1, UBASH3B, DNAJA1, CNKSR3, NIPBL, PER2, CAST, CCN1, PNPLA8, CTBP2, RAB3IP, STRN, UTP3, UBC, PRNP, ITGAV, EYA4, TET3, GPR157, DNAJB1, TSC22D2, SH3RF1, XPNPEP1, ABI1, KIAA0513, ZFP36, ZNF202, SOCS6, UCK2, FYTTD1, SPCS3, EPC1, KDM6A, BZW1, RB1CC1, RBMX, POC1B, HNRNPA1, NOAZFP, HSPH1, CLINT1, SOCS3, PTPN1, LRRC59, FRMD8, CSNK1A1L, SPRY4, SIK1, H3-5, CDC42EP4, RAN, BLOC1S4, RGPD6, MARCHF5, DNMBP, DDX3X, AGO3, NOP16, RND3, TSLIG3A, PHLDA1, RASSF5, PSMA1, NUFIP1, MYRIP, MAST4, GK, HSPB1, NAA15, KALRN, CNN1, STARD8, ADM, ITPKC, PGF, RBM20, POLR1B, SLC3A2, CYP2U1, CLDN12, TIAM2, PRKCI, GNA13, TXLNG, MSANTD4, SLK, GLRA1, LONRF3, TCP11L2, PIK3CA, MIS12, ZPR1, PPAT, CCDC136, NCKAP1, C8G, IL18, JMJD1C, ETF1
Column: aging-12-102653-s004..xlsx-M52-HGNC_gene_symbol
Caption: muscle (Figure 1). Lists of all genes comprising each module can be viewed in **Supplementary Table 1**

Genes (1110): ZDHHC2, MAT2A, SYNE1, PLEKHB2, MCFD2, TLE3, KRT31, KLF6, KIAA1217, LRP2BP, TBC1D15, NFKBIZ, CHIC2, NAMPT, SPSB1, CBFB, RCC2, TIMM8A, APEX1, MEX3C, ZCCHC17, DDX21, RAB1A, ARPP19, CSNK1A1L, NDEL1, PINX1, PPIL4, TUBB2B, NANP, HK2, MAPK8, RAPH1, INPP4B, SLC25A32, SSB, UBXN2A, GANC, TAX1BP1, IPMK, SOX6, CACHD1, ADO, ARRDC4, B4GALT3, GLRA1, HSPA1A, BNIP2, XIRP2, RASSF5, TMED5, NAB2, THAP12, NUDT4, KIAA0513, HNRNPA1, TIAM2, UBE2S, TXLNA, SHISA2, CORO1C, TRA2B, CCN1, VGLL2, UGCG, SYT7, SDC4, TMEM233, SRSF3, POLR1F, GABARAPL1, SGK1, ZNF706, TP53RK, SPTSSA, TRIM63, SYDE2, ARHGAP22, MIS12, TSPAN5, CTBP2, B4GALT1, ZDHHC9, RFTN1, MYF6, CD55, EEA1, GPR153, ZNF674, TUBB4A, RND3, CYLD, BTF3L4, C11orf96, STK17B, LARP4, RNF128, PBDC1, HHATL, IER5, ZNF507, SRPRB, TBX3, TAF9, PLEKHO1, CSRP3, SEC24A, EGR1, ALYREF, GYG1, SDE2, ASCC1, GALNT1, POC1B, SNX16, ACOT9, BCL9, LPGAT1, RFLNB, NFYA, KLF5, SIRT1, YWHAQ, DUSP10, CSRNP2, HSPA1L, RNMT, WDR1, CPEB4, IFRD1, RBM15, SVIP, PMM2, SMN1, RSRC2, DDX18, PPP2CA, PTPRE, UTP14A, ABHD17B, LRP12, FBXO3, CELF1, FAM20B, UBE2W, FABP3, NPTX2, MED19, C4orf54, CD63, LANCL2, NT5DC3, COA7, KATNA1, AKR1B15, DCAF13, CDC42EP4, STRN3, HSP90AA1, SPPL3, PIK3CA, VCPIP1, AP4S1, KPNA2, DDX47, LONRF3, TMEM38B, PUS1, PRNP, TBC1D1, G3BP1, STC2, DYNLT3, CLINT1, EIF4A3, PPP2CB, ZCCHC10, NLK, ATP6V1F, ZFP36, NSUN4, NCBP2, POLR2M, LSG1, JUND, RRAD, ZNF326, ABCB4, ANKRD13A, OSBPL8, ZNF529, RBM20, ZBTB5, KIAA0232, TMEM54, BZW1, KBTBD8, WDR3, TMEM185B, CDK14, PLEKHA3, LRRFIP2, LZTS1, TIGAR, ZBTB9, FHL2, DPM2, PUS3, SMCO4, NAA25, SYNJ2, FLCN, PAK1IP1, NEDD4L, KDM6A, GAREM1, GLRX2, COQ10B, MARCHF7, TBC1D23, MTMR9, ODC1, XBP1, NIP7, TNFRSF1A, SECISBP2, SLC38A1, ETS2, DHX33, LATS1, RELT, PABIR1, RHOA, UBIAD1, OGFOD1, C8orf33, PANX1, DNMBP, DSEL, MYOG, SLC4A4, USP54, UBE2D1, RICTOR, SLC7A5, TMEM60, PHTF2, GIPC2, SRSF8, SLC16A1, RPIA, JAK2, P4HA1, SLC35F5, GAR1, MAD2L1BP, SOCS6, ARHGAP24, MKRN2, TAF1D, PUM3, CEBPZ, RHEB, ATXN1L, TEX10, WDR43, RAB3GAP1, CCT2, PANK3, ANKRD37, THBD, DAAM2, CAST, LATS2, EIF4G2, FBXO34, TAF5L, SDAD1, E2F6, NOP58, SMNDC1, SOCS3, CDK4, PSMG1, TNFRSF21, SLK, HOMER1, ADAMTS1, UQCC4, BCAP29, HSPA5, NPNT, FAM131A, GADD45A, ATF3, GPAT3, RBMX, PPP1R9A, DDX39A, DHX32, IER3, AQP3, NFE2L2, CCNJ, MED17, PHLDA1, UPRT, PMP22, CNN1, CCNY, CHD2, XPR1, NR4A3, GNPNAT1, MARCHF5, SH3RF1, CYTH2, PPP3R1, SOX9, HSF2, BMP2K, SDCBP, PJA2, ZC3H15, OSBPL9, EYA3, CD59, ATG14, CDC73, DNAJA4, PAQR9, RRAGC, SERTAD1, EEIG1, HUS1, SRPK2, NR4A1, MBNL2, CHMP1B, AMPD3, FBXO45, NPM1, WNT9A, NXT1, AIRIM, AP1AR, NOP16, TCP11L2, PIP5K1A, UTP15, PLEKHB1, HSPB1, SLC45A4, C2orf69, ASB5, UTP3, EFR3A, HMOX1, CSGALNACT2, NCS1, SRSF7, ABCE1, RBM15B, B4GALT5, TMA16, NABP1, EAF1, ARMCX3, SRFBP1, AMMECR1L, ERFE, TRMT5, NUDT4B, DUSP4, GOLIM4, HAUS2, HNRNPC, ZBTB21, MCF2L2, FAM133B, MAP2K3, RUBCN, NAA15, FNIP1, DDX3Y, UBXN4, FOS, ANGPTL2, LIMS3, HEY1, VCL, SLC3A2, ETF1, NOAZFP, QTMAN, AEN, FBXO30, MYC, PPM1D, JMJD1C, MXD1, PPARGC1A, MORF4L2, LIMS4, NAA50, SESN2, NUP205, ALKBH2, TOP1, PM20D2, SMC5, SMURF1, KLHL40, BAZ1A, GADD45B, MYL12B, PKIA, BMP2, ABHD5, RASSF8, SLC25A33, EYA4, SEC23IP, ANKRD12, ANKIB1, EPC1, TCF12, RCL1, TASOR2, BLMH, EIF2AK3, FASTKD2, FNIP2, ZNF639, USP38, ARID5B, GOSR1, MIEF2, SMG1, RAB18, JAK1, MARS2, CHRDL2, ZDHHC18, RARA, CLCC1, IL6R, MAFG, HSPA1B, THOC6, WTAP, RGPD4, VAPA, CHST1, LIG4, CNKSR3, PPP4R2, ZNF485, EIF2S1, IL18, PSMD11, SLC31A2, DNAJB4, HNRNPH3, SLCO4A1, PI4KB, HES4, BLTP3B, SIAH1, CTNNAL1, HNRNPA0, USP12, RPL7L1, ITGAV, TTLL7, ELF1, TARDBP, PNO1, CLTC, PIP4P1, DENND5A, TNPO1, UBQLN1, PCGF5, SPRY4, RRN3, NOCT, TGFB2, DNTTIP2, CYP2U1, CALU, YAF2, PLEKHF2, CHSY3, FAM174A, SLC16A10, TRIM38, ATP13A3, ZCCHC8, ZNF513, KDM6B, CEMIP2, AEBP2, HSPB8, ARFGAP3, ECD, CPEB2, TUBB2A, PXDC1, CHTF8, GCNT4, B3GALNT2, PDE7A, ITPKC, USP47, SLC22A5, TDP1, FBXO28, MAST4, TRAFD1, TAF7, PDK4, DIMT1, RBMXL1, ESRRG, U2AF1, MAP4K5, MAFK, H3-5, RANBP2, TXNRD1, RAN, B9D1, GATAD2A, ZNF551, IL32, PTPN1, WIPF3, RABGEF1, C8G, SLC2A12, EIF1AX, MAPRE2, SENP6, PPP1R15A, REV1, SMAD2, NR3C1, DNAJB5, MAFF, LYAR, EMG1, UBR7, ANO6, DNAJB9, BRD2, KALRN, BEND3, CTH, SMN2, KIF21A, POP1, GREM1, TNFRSF12A, RASGEF1B, ANGPT2, INPP5F, ATP11B, ERRFI1, HNRNPAB, CCDC136, RNF138, RALGAPA1, AKIRIN2, POLR3C, KPNA1, COLQ, DIAPH1, ABRA, AP1S2, METTL2B, SLC11A2, KANSL2, EIF5, NCOA5, PPAT, RAPGEF2, TGS1, SLC25A5, TWNK, SMAD1, MUSTN1, IL1R1, IDH3A, SNRNP27, KDM7A, SCML2, RAB3IP, SYNCRIP, CENPP, NOC3L, FEM1B, ITPRIP, ATAD3B, TENT4A, RDH13, ZNF35, EIF2A, TSNAX, HIC2, ZNF281, PCDH9, NSMAF, PURB, CYSTM1, UTP6, CNOT9, REXO2, ZBTB43, MIB1, LNX2, INTS6, LRRC8B, DOT1L, RASAL2, SMAP1, TP63, MARK1, C1orf21, ZEB1, USPL1, OSGEP, IRS2, NIN, LAPTM4B, MPDZ, ST3GAL6, MTPAP, DIO2, BRIX1, KLF11, PLK3, IER5L, G3BP2, NPR3, MICAL2, RO60, PPFIA4, AZIN1, THAP2, NKRF, ZNF770, ZNF239, ATXN7, MAPRE1, SMIM12, MAGI1, PAFAH1B1, NCEH1, PEG10, RAB5A, SIK1, XPNPEP1, RGPD6, MFAP1, FUBP1, NAP1L5, ABCC4, SOAT1, IFNGR1, GDAP1, UBE2N, ARK2N, GNA13, RLF, HSPB7, DDX3X, ERO1A, WEE1, METTL1, ABI1, RAB15, BTG2, LMBR1, LPIN1, SATB2, GSDME, RNF103, RGPD1, FEM1C, MAPK7, GPR157, HOGA1, MTHFD2, BLOC1S4, STK3, RGPD3, SMAD7, UBC, TSC22D2, MIDN, C14orf132, WRAP53, CLP1, SCYL2, MRTO4, SEH1L, YTHDF3, CISH, GK, SLC7A1, IDI1, LIMK1, RNF34, DDX31, MYRIP, HDAC9, SOX4, RYBP, GNPDA1, ARHGAP5, VMA21, PELI1, SLC19A2, PNPLA8, SLMAP, PGF, ZNF143, NUS1, NUFIP1, CAMSAP2, UTP25, CEBPZOS, NAP1L1, CNBP, SQSTM1, PVR, EIF4E, HEYL, BHLHE40, PISD, PLXNA2, CCDC12, FAM216A, PLEKHA1, NAT9, MICALL2, SH2B3, CDH4, SEC61A1, TBL2, DGKD, SPAG9, FRMD8, INTS13, FAM241A, MYH9, EYA1, KDM5C, ADAMTS9, PRELID1, ENAH, VPS26A, CENPN, PRDM2, IER2, BLOC1S6, MYO5A, RIF1, NFIL3, CASP3, YRDC, KIF16B, UBASH3B, PLB1, EIF2B1, WWC3, STAM, PDE4D, PPP1R27, SEPHS2, TOR3A, RAB21, PTRH2, DHX15, EGLN3, BAG3, NADK, TMBIM6, HBEGF, E2F3, HEATR1, PRPS1, FRMD3, GCLM, KIAA1671, HIF1A, NPC1, CCL2, UBA2, IFNLR1, PSMD12, ZFY, ADNP2, ADAM17, LRRC59, HSPH1, DDX52, TMCC1, RAP1GAP2, ZBTB10, LYPLAL1, FAM177A1, IARS1, RCE1, HSPA13, KLHL41, PHLPP2, FYTTD1, API5, PACSIN2, DUSP14, FAM110B, NCKAP1, GEM, FBH1, DNAJA1, ESF1, MAK16, RGPD5, CHD1, BTG1, TET3, ACTC1, PRKAA2, CHST15, PLK2, PRKAG2, PPP2R5A, ELAC1, CLDN12, NIPBL, GTPBP4, ELL2, PRODH, FNDC3B, ZNF774, VGLL4, PCNP, ZSWIM4, TSLIG3A, SHB, H3-3B, IL12RB2, LIMS1, SGMS2, CHMP2B, JARID2, SLC17A5, YOD1, NEDD4, MPHOSPH10, NUFIP2, FSD1L, TPST2, RRS1, ATP6V0A2, TBC1D8, TXLNG, SERTAD2, UBE2Q2, SNW1, EXOC2, ARF4, ARL8B, CRY1, TRIM54, TGFBR1, BBS5, TEAD1, HECTD2, TUBB3, ZNF146, PIM1, RNF114, MAPK6, APBB2, GTF2A1, AGO3, RUNX1, SMAD3, STK17A, NIFK, SLC60A2, RMC1, LRRC8A, SLC20A1, MARCHF3, SERPINE1, ZNF202, USP31, PPTC7, POLR1C, ZBTB49, ABHD2, SEMA3C, ZSCAN22, FBXW7, BYSL, VLDLR, TIPARP, RB1CC1, SP3, PDE12, MSANTD4, EEF1AKMT2, ZNF207, HLX, SEMA6D, ZC3H12A, DENND2B, CTR9, CCDC149, EPS15, LMCD1, TNIK, HBP1, TMEM11, UBE2D3, ZBTB20, FYRD1, GPSM2, AFF4, CLEC2B, CASK, RNF139, IGFN1, DGKZ, VMP1, MT2A, SAMD8, PER2, CCT6A, LTV1, PPP1R15B, PRKG1, RBM12, POLR1B, PSMA1, RNF115, RRAS2, TAF4B, WDFY1, CRYAB, ST3GAL5, CHORDC1, UCK2, RIOK1, SMPDL3A, PPP2R2D, NR2C2AP, NDC1, RGPD8, RRP15, LIX1L, PYCR1, PICALM, ZNF800, ZNF518B, PUS7, PTK2, SNIP1, TRIM55, BACH1, GEMIN4, SAR1A, STRN, GNL3, GPR4, ACVR1, AGFG1, MAN1A2, GAB2, CLN8, TJP2, CRK, OTUD1, CDC37L1, DIP2B, PFN2, DUSP1, WDR12, SNN, ADM, PGGT1B, TFPI, CCDC59, PITX1, ZNF516, XIRP1, STRIP2, PRMT3, CCNYL1, RETREG1, ZNF830, NME1, MED1, ATF6, SMTNL2, CCT5, ATF1, NRBF2, ELMOD1, SLC4A7, AAGAB, NMRK2, TP53BP2, PLBD1, TP53, ZCCHC2, RELL1, GFOD2, SIPA1L2, INSIG1, ACSL4, CSRNP1, AMD1, USP28, ZNF614, DNAJB1, CFL2, PKIG, KCNC4, ARID5A, RNF149, JUNB, OSER1, GABPB1, C11orf24, VPS37A, USP2, PPRC1, MTRR, CRCP, GLUL, SELENOI, CSNK1A1, CRYBG3, TGIF1, PTPDC1, IVNS1ABP, STARD8, PELO, TOR1AIP2, PRKCI, ACTN3, MED6, RCAN1, AFG2A, GDAP2, LRIF1, MAP3K8, ZPR1, RGPD2, DUS3L, RNF38, B3GNT5, EIF3J, SRXN1, PAICS, ARL5B, SBDS, FRMD6, ANKRD1, RGS2, LYSET, MET, SUSD6, BMAL1, LRRC2, ADRB2, FOXP2, DYNLT1, ENDOD1, MBNL1, SLC39A14, CCDC73, HSPA12A, BCO2, ACBD3, BCL3, MFGE8, FRAT2, ZNF460, ZFAND5, MAP4K3, HSPA8, NANOS1, MFSD12, ZNF622, COG5, SPTY2D1, WDR4, NSMCE3, SPCS3, YWHAH, RNF19A, GDNF, CD68, NHLRC2
Column: aging-12-102653-s004..xlsx-M52-Corresponding_approved_gene_symbol
Caption: muscle (Figure 1). Lists of all genes comprising each module can be viewed in **Supplementary Table 1**

Genes (1111): HEYL, EPS15, CYSTM1, LRIF1, MARS2, REV1, TMA16, PEG10, NME1, OTUD1, CSRNP1, CHTF8, CPEB2, NADK, FAM216A, REXO2, BCO2, ATP11B, PXDC1, BACH1, RCAN1, RYBP, DNAJB4, VPS26A, TOR1AIP2, NAP1L5, HSPH1, NUDT4, DDX18, ABI1, ZNF326, SLC16A1, PLEKHB2, CCT6A, GIPC2, COLQ, PLEKHA1, NCEH1, CCNY, TNPO1, NR4A1, POLR2M, PDE4D, RAP1GAP2, POLR1C, LANCL2, PTPDC1, EEA1, TGS1, GSDME, CHMP2B, MED1, ATF6, CSRNP2, GYG1, DDX3X, SMCO4, MICAL2, KANSL2, PRKG1, USP2, CTH, HNRNPC, HNRNPA0, SELENOI, KIF16B, NCBP2, TLE3, PDE7A, RNF103, TSC22D2, NOAZFP, TTLL7, SOCS3, IGFN1, ZDHHC2, CPEB4, FAM131A, MFAP1, SMC5, CFL2, LARP4, ARRDC4, VGLL4, TRA2B, GABPB1, HES4, RLF, DNAJB1, FEM1C, CLCC1, VCPIP1, UBA2, ZC3H15, U2AF1, MPHOSPH10, ATAD3B, TPST2, MARK1, SLC19A2, TWNK, TMEM38B, NKRF, AZIN1, CRCP, IVNS1ABP, PITX1, SLC11A2, C8orf33, WTAP, STRIP2, C11orf24, SMNDC1, CTBP2, ST3GAL6, NPTX2, TJP2, RMC1, PPM1D, OSER1, FBXO3, SIAH1, RCC2, TUBB2A, PLEKHB1, ECD, DYNLT1, AQP3, MYOG, PGF, ELAC1, DHX32, ZNF143, PKIA, TP53RK, PBDC1, NMRK2, TNIK, ZDHHC9, LONRF3, LRRC8A, RAB15, TET3, RAB3IP, HOMER1, RNF128, DDX31, TEX10, GLRX2, GDNF, EIF1AX, ADNP2, ETS2, CRY1, ELMOD1, BHLHE40, RBM15B, CEMIP2, THAP12, PPIL4, ZEB1, SRPK2, LYPLAL1, UBE2S, PLBD1, HSPA13, NPR3, UBE2D3, SSB, PIP4P1, JUNB, TIGAR, SLC17A5, EEIG1, SUSD6, LTV1, GANC, KIF21A, PPP2R2D, PTPN1, MAP2K3, IDI1, CCT5, ZNF830, PIP5K1A, SYNJ2, UBE2D1, SAR1A, FRAT2, MORF4L2, VLDLR, FOXP2, RUNX1, ZCCHC2, FHL2, DOT1L, SLMAP, FBXO45, TCF12, RFLNB, IL1R1, MKRN2, HSPA8, FYTTD1, PABIR1, THBD, WDR12, GPSM2, RASAL2, MTPAP, CTR9, SEMA3C, ANGPTL2, GEMIN4, ADAM17, TSPAN5, PPP1R15B, B4GALT5, SHISA2, RGS2, PPP3R1, SDCBP, ITPKC, E2F6, MTMR9, PINX1, KRT31, RUBCN, TP53, TIMM8A, PCNP, MBNL1, NSMCE3, GLUL, HSPA12A, RRAD, DDX52, FSD1L, SEC23IP, CENPP, KLHL41, MED19, YWHAQ, TUBB4A, CASP3, OSBPL8, TDP1, HSPA1A, GNL3, PRMT3, PI4KB, GNPDA1, TENT4A, RAPGEF2, GLRA1, NAT9, FBH1, PLXNA2, SPCS3, SLC25A5, UTP25, PVR, NCOA5, ZNF485, FAM20B, MUSTN1, UTP15, SNX16, SYT7, SERTAD1, RFTN1, SNIP1, SPAG9, DDX3Y, ZBTB20, XBP1, HECTD2, INTS13, ANKRD1, HSP90AA1, IER3, PPRC1, SH2B3, EAF1, SLC60A2, USP28, MAFK, CCDC59, PKIG, USP12, UBXN4, SMG1, TXNRD1, SLCO4A1, PLEKHO1, MAST4, DNTTIP2, LZTS1, THAP2, ATP13A3, TUBB3, E2F3, GCNT4, SAMD8, GAB2, NOTCH2NLA, ACTN3, STAM, LYAR, ZNF706, STC2, AIRIM, RPIA, GOLIM4, PACSIN2, LATS1, ZBTB10, CISH, SRXN1, APBB2, PPP1R15A, BCL9, IRS2, HEATR1, RASSF8, FAM241A, TAF5L, PFN2, ZSWIM4, NIPBL, ARHGAP24, TAF1D, PUM3, GPR153, SPRY4, USP31, RELL1, PPP2CA, BLTP3B, FRMD3, ZNF800, YTHDF3, MCFD2, HSPB8, WRAP53, XPNPEP1, IL12RB2, PPARGC1A, MAPK8, KLF6, GFOD2, CCDC149, SRFBP1, TMEM60, BRD2, EGLN3, TNFRSF21, CBFB, ATF3, RGPD1, PRDM2, HSF2, PRKAA2, ZNF281, WNT9A, MBNL2, RNF138, TCP11L2, LMBR1, B4GALT1, RGPD4, APEX1, B3GALNT2, NT5DC3, DUSP1, SLK, ADAMTS1, SLC4A7, TBC1D1, CNBP, EIF3J, POLR1B, PLK2, AP1S2, SLC31A2, METTL2B, MRTO4, CNOT9, P4HA1, SNW1, AP1AR, RANBP2, ARK2N, IER2, PPP4R2, IFNGR1, WDR1, CCDC73, PLK3, PCDH9, WIPF3, CDC37L1, TBC1D15, MAPRE1, MFGE8, ZDHHC18, NSMAF, SOCS6, SLC25A33, RGPD3, RB1CC1, RASSF5, CLINT1, KPNA2, ZNF507, ABHD17B, KIAA1671, C2orf69, ATP6V1F, RNF19A, ACTC1, ZNF639, AMMECR1L, CNKSR3, PRPS1, STRN3, RHOA, LPGAT1, SESN2, SLC7A1, WDR4, NDEL1, PELI1, PPP1R27, C1orf21, JAK1, CCN1, BCL3, SEC24A, PANX1, XIRP2, ZNF774, SGMS2, FBXW7, CHD1, DUSP14, KDM7A, BEND3, USP47, DHX33, AEN, GNA13, ARID5A, TEAD1, IARS1, HBEGF, UBE2N, JARID2, ANO6, LRP2BP, NAA50, RHEB, SNN, ARHGAP5, CD68, C11orf96, TASOR2, SLC35F5, VMA21, AKR1B15, HNRNPAB, SERTAD2, MAP4K5, DIP2B, YWHAH, KIAA0232, RRS1, ADM, TGIF1, ADAMTS9, CCT2, SLC3A2, ASCC1, RCE1, ALYREF, NOP58, GABARAPL1, RBM12, TAF9, PRNP, DENND5A, TIPARP, SOX4, MIB1, PLEKHF2, NR2C2AP, TMEM185B, OSBPL9, ANKIB1, CRK, SIPA1L2, MIDN, UCK2, ZNF516, PAICS, RNF114, CLP1, CAMSAP2, RAB21, SOAT1, CDK14, CRYBG3, FNIP1, DGKD, FASTKD2, FYRD1, NUDT4B, JAK2, NCS1, PAK1IP1, ASB5, ZPR1, ZBTB21, CRYAB, STRN, TXLNG, HIC2, LAPTM4B, SIK1, PSMD12, ATF1, PRKCI, ALKBH2, VAPA, KLF11, AMPD3, ZNF551, PMM2, ZSCAN22, TBX3, CAST, TBC1D8, TAX1BP1, TOR3A, ODC1, CALU, WDR3, SMPDL3A, FAM174A, BBS5, MYO5A, ESF1, UBC, LYSET, ERFE, CDH4, RGPD2, GTF2A1, BMP2K, CEBPZOS, AP4S1, ZBTB9, GEM, PURB, GATAD2A, ZFAND5, SYNCRIP, SEH1L, CHSY3, TMED5, PGGT1B, MAFG, RSRC2, RRAS2, FAM133B, NPNT, CEBPZ, RNMT, TMEM233, TP53BP2, ZNF770, ANGPT2, HSPA1L, DNAJB9, DENND2B, SBDS, AGO3, PTRH2, OGFOD1, ERO1A, BTG2, FOS, RNF34, MYRIP, SMIM12, ZNF207, PPP1R9A, PICALM, COQ10B, MYF6, KDM5C, UBQLN1, MYL12B, CLN8, SHB, OSGEP, SMN1, SLC2A12, ACOT9, PTK2, B4GALT3, PHLPP2, STK3, SLC16A10, C14orf132, CYLD, ATG14, SLC25A32, ZC3H12A, ATXN1L, LRRC8B, UBXN2A, MT2A, ZNF529, ACVR1, NUP205, SDC4, RBM20, QTMAN, CLDN12, LIMS1, YRDC, CCDC12, TUBB2B, RNF115, ZCCHC8, GTPBP4, HOGA1, ZCCHC10, WWC3, PAQR9, SLC22A5, SNRNP27, PPTC7, RRN3, NAP1L1, PRODH, RBMXL1, HBP1, PUS7, FRMD6, PTPRE, THOC6, RGPD5, LRP12, VCL, INTS6, NOP16, TMEM54, RRP15, HSPA5, CSNK1A1, MFSD12, PHLDA1, KCNC4, SPTY2D1, ZNF518B, NXT1, NUFIP2, YOD1, PUS3, ZNF622, AEBP2, SPSB1, LMCD1, NEDD4L, INSIG1, USP38, RCL1, EYA3, SQSTM1, FBXO30, GK, CACHD1, NDC1, TBC1D23, RELT, RNF38, KALRN, PAFAH1B1, CDK4, BZW1, BNIP2, EPC1, TRIM55, PELO, DSEL, HLX, TSNAX, DNMBP, VGLL2, HNRNPA1, SATB2, EMG1, DDX21, MAP3K8, MAK16, KDM6A, NFIL3, ARL8B, MAPK6, VPS37A, PIK3CA, POC1B, UPRT, RAB5A, STARD8, TRIM38, ARMCX3, NRBF2, MET, GAR1, ELF1, RASGEF1B, FBXO34, TBL2, EYA1, NPM1, PIM1, ELL2, POLR3C, ARID5B, IL18, ANKRD13A, NCKAP1, MCF2L2, UBR7, ZNF146, ACSL4, TMBIM6, ABHD2, AKIRIN2, NIP7, EIF2B1, NHLRC2, IL32, MIEF2, NFKBIZ, INPP4B, SPPL3, RALGAPA1, ARHGAP22, ST3GAL5, ESRRG, ANKRD12, PLB1, SLC45A4, LPIN1, AFG2A, MEX3C, EIF5, UGCG, ANKRD37, UBIAD1, TRIM54, CLTC, NANOS1, GPR4, MICALL2, SRSF8, BLMH, RETREG1, SEMA6D, RND3, LSG1, MAPK7, CSNK1A1L, ABRA, EIF4E, LRRFIP2, FAM177A1, SP3, PPP2CB, SCML2, HSPA1B, SMAD7, PPFIA4, EFR3A, BMP2, ZNF202, CCL2, GDAP2, HNRNPH3, ZBTB5, IFNLR1, PISD, DUS3L, CDC42EP4, CENPN, ATP6V0A2, ARPP19, KATNA1, LIMK1, TAF4B, ZNF35, ADRB2, NANP, CHST15, MARCHF7, PER2, PSMD11, MTRR, ITPRIP, KBTBD8, ARL5B, DCAF13, SDAD1, GPR157, G3BP1, HAUS2, SH3RF1, DNAJA4, MAN1A2, HEY1, RDH13, EGR1, PDK4, GDAP1, EIF2S1, CDC73, IFRD1, BMAL1, SVIP, PCGF5, HUS1, ZNF674, ABCE1, PM20D2, RPL7L1, UBE2W, DNAJA1, TP63, GAREM1, PJA2, JMJD1C, NLK, TARDBP, BAG3, C8G, LIG4, TRMT5, G3BP2, GALNT1, C4orf54, RAB3GAP1, RNF139, NOCT, MARCHF3, PMP22, ENAH, PNO1, RAPH1, SLC7A5, AAGAB, USP54, TXLNA, RICTOR, HMOX1, ABCB4, BYSL, GCLM, YAF2, SMURF1, SYDE2, TGFB2, GNPNAT1, B9D1, SLC39A14, MPDZ, DUSP4, TNFRSF1A, LIX1L, DGKZ, TMEM11, DDX47, RAN, ZNF513, NOC3L, ZBTB43, NUFIP1, TOP1, BCAP29, AMD1, ZNF239, CASK, CHORDC1, SYNE1, WDFY1, FLCN, DIO2, SLC38A1, CD55, UTP3, VMP1, DDX39A, CHMP1B, TFPI, SMN2, ZFP36, SERPINE1, NIFK, CYTH2, HK2, SRSF7, UQCC4, SOX6, CD63, FBXO28, CSRP3, DUSP10, CYP2U1, SGK1, NPC1, NEDD4, MYC, PRKAG2, KIAA0513, WEE1, ZFY, LRRC2, MAGI1, NAA25, ZNF614, SOX9, EIF2A, EEF1AKMT2, ITGAV, CORO1C, DPM2, MAT2A, ETF1, SIRT1, CCNJ, CCDC136, UTP6, FNDC3B, SENP6, INPP5F, CHST1, MSANTD4, FRMD8, MAFF, NIN, ERRFI1, LATS2, RAB1A, IDH3A, KLHL40, ENDOD1, SMAP1, IER5L, TIAM2, NUS1, RBM15, BRIX1, LRRC59, CSGALNACT2, MIS12, NFYA, IER5, RBMX, MAPRE2, CTNNAL1, METTL1, ACBD3, CHIC2, UBASH3B, NFE2L2, RNF149, MED17, SMAD1, SMTNL2, EIF4A3, LIMS4, H3-5, STK17A, PPP2R5A, KDM6B, ZNF460, LIMS3, AFF4, TRAFD1, TRIM63, SLC20A1, TMCC1, KLF5, ZBTB49, NSUN4, BTG1, B3GNT5, PRELID1, POP1, DHX15, RIF1, ATXN7, MYH9, FNIP2, RO60, ADO, JUND, FUBP1, GADD45B, HIF1A, DAAM2, MAD2L1BP, RGPD8, POLR1F, LNX2, UTP14A, IPMK, ABHD5, PNPLA8, ZCCHC17, AGFG1, BAZ1A, PYCR1, SCYL2, DNAJB5, ABCC4, KPNA1, NABP1, BLOC1S4, PLEKHA3, SMAD2, SPTSSA, USPL1, MAP4K3, CCNYL1, XIRP1, HDAC9, GREM1, FABP3, GADD45A, KIAA1217, PDE12, TAF7, EYA4, EIF2AK3, CD59, SRPRB, NAMPT, DYNLT3, TNFRSF12A, API5, GPAT3, RGPD6, PSMG1, CHRDL2, DIAPH1, COG5, HSPB7, FAM110B, RIOK1, PUS1, IL6R, RARA, EIF4G2, UBE2Q2, BLOC1S6, CNN1, ARFGAP3, MARCHF5, RABGEF1, SRSF3, PHTF2, GOSR1, BTF3L4, DIMT1, MXD1, NAA15, RRAGC, STK17B, HHATL, TSLIG3A, SECISBP2, MTHFD2, SEPHS2, HSPB1, COA7, SLC4A4, CLEC2B, RAB18, PANK3, EXOC2, MED6, CELF1, SDE2, XPR1, SEC61A1, PPAT, NR4A3, H3-3B, PSMA1, SMAD3, NR3C1, NAB2, ARF4, WDR43, FEM1B, CHD2, TGFBR1
Column: aging-12-102653-s004..xlsx-M52-Associated_HGNC_ID
Caption: muscle (Figure 1). Lists of all genes comprising each module can be viewed in **Supplementary Table 1**

Paper: PMC6977671 (part 8 of 10)
